Source: Rummagene, which extracts columns of genes from supplementary tables. Genes are given as human symbols even where the study used another organism, and not in the table's order.

Genes (5): TNFSF13, IL10, TNFSF12, TNFSF13B, TNF
Column: biomedicines-09-01260.nxml--Cytokine_pg_mL
Caption: with the group of patients with T2DM and the control group (p < 0.05) (**Table 2**)  The level of pro- and anti-inflammatory cytokines in patients with and without T2DMTNF-asTNF-R1sTNF-R2sTNFRSF8TNFSF12TNFSF13TNFSF13BIL-10

Paper: PMC8470627
